Paper: PMC7854495
Gene lists read by software from the paper's tables and supplementary files (Rummagene). Names were converted to human gene symbols, whatever the organism studied; row order is not kept.

Column: NIHMS1648952-supplement-1648952_Supp_Tab1-15.xlsx-ST7_LGD_variants_in_mCNVs-Unnamed_4
Caption: losses, and 5 CNN-LOH in 0.34% of SSC and SPARK samples; Table 1 and **Supplementary Table 1**
Genes (10): ALX4 CYP4B1 DLGAP3 DRC11 LIN9 MAP3K20 NRXN1 PTPN7 RAPH1 TMEM59

Column: NIHMS1648952-supplement-1648952_Supp_Tab1-15.xlsx-ST10_WGS_germline_CNVs-Unnamed_12
Caption: losses, and 5 CNN-LOH in 0.34% of SSC and SPARK samples; Table 1 and **Supplementary Table 1**
Genes (10): EEF1A2 GABRB3 MAGEL2 NRXN1 PRODH SNX14 SYT1 UBE3A USP7 ZSWIM6
